Paper: PMC8141473
Source: Rummagene, which extracts columns of genes from supplementary tables. Genes are given as human symbols even where the study used another organism, and not in the table's order.

Column: main.nxml--Gene
Genes (7): CCL2 CD274 IL10 IL21 IL33 IL4 IL6
